Paper: PMC6412825
Gene lists read by software from the paper's tables and supplementary files (Rummagene). Names were converted to human gene symbols, whatever the organism studied; row order is not kept.

Column: main.nxml--Gene_symbol
Caption: from the 389 DEGs with Fisher's exact test. The top 10 genes were selected (**Table 1**)  Top ten DEGs identified with Fisher's exact testTMPRSS4SERPINB5LOC102725207SCELTNS4SLC6A14TMC7SLC2A1CENPFITGB4
Genes (9): TMC7, SERPINB5, SLC2A1, TNS4, ITGB4, SCEL, TMPRSS4, CENPF, SLC6A14
